Source: Rummagene, which extracts columns of genes from supplementary tables. Genes are given as human symbols even where the study used another organism, and not in the table's order.

Genes (8): CD27, CD80, CD86, FAS, FCRL4, GAPDH, IREB2, PSMA4
Column: MCO2-6-e70473-s002.docx-11-Primer_name

Genes (65): ACTMAP, ADK, AGAP2, AP1AR, AP4S1, APEH, ARPC5, ATP13A1, BLOC1S2, C20orf203, CCDC17, CD3E, CDH2, CHRNA3, CHRNA5, CLP1, CRIM1, CSE1L, CSTF2T, DYNLT5, EIF3C, EVI5, F2RL2, FAM241A, GAS2L1, GIGYF1, GMIP, GMPPB, IREB2, KIF1B, LPAR2, MAST2, MED19, MTMR3, MXI1, NDUFAF6, NHERF4, NIPSNAP1, NPIPB3, P2RY2, PIK3R3, PIP4K2C, PKD2L1, PPP6R2, PSMA4, PYGB, RNF123, RPS26, SECISBP2L, SERPING1, SH3RF3, SLC5A11, SLC6A3, SUOX, TMX2, TP53INP1, TP63, UBA7, UQCR10, YJEFN3, YPEL4, ZDHHC5, ZMAT5, ZNF713, ZZZ3
Column: MCO2-6-e70473-s001.xlsx-Supplementary_Data_9-Supplementary_Data_9_Overlapping_genetic_loci_and_genes_from_TWAS_results_of_COPD_and_three_lung_cancer_datasets_in_the_IEU_GWAS

Genes (129): AMT, ANKLE1, APEH, ARCN1, ARFIP1, ARG1, ARHGAP19, ARHGEF5, ASB8, ASNSD1, BABAM1, BLTP1, C19orf38, C5, CCDC30, CD40, CEPT1, CFDP1, CHRNA2, CHRNA3, CHRNA5, CHST10, CLN3, CLP1, CORIN, CYB561D2, CYP2D6, CYP2D7, CYTH2, DAAM1, DCAF13, DDX6, DESI1, DNAJC4, DRAM2, EML4, ERAP2, ERC1, EVA1B, FBXO22, FUBP1, GABBR2, GAS2L1, GFPT1, GGA3, GMPPB, GPAA1, GPRC5B, GSTP1, IFT46, IREB2, ITGAV, KNOP1, LARS1, LIPH, MAF1, MAPK3, MAST3, MED23, MED8, MNMIP1, MPP2, MRPS7, NAGA, NDST2, NFATC4, NFU1, NFXL1, NIPAL1, NOAZFP, NOC4L, NPIPB7, NUP85, OARD1, OGFOD1, PBX3, PDZK1IP1, PHACTR4, PHETA2, PIK3C3, PIKFYVE, PLB1, POGLUT3, PPFIBP2, PRELID3A, PRMT5, PRSS53, PSD4, PSMA4, PSMG2, PTPN22, PYGB, RAB24, RAB8A, RAD50, RASSF7, RCN1, RNF123, RNF43, SERPING1, SGF29, SH2B1, SHARPIN, SKIC8, SMDT1, SNX21, SULT1A2, SUMO2, SZT2, TATDN3, TBC1D2, TDG, TEC, TIE1, TMC6, TMEM167B, TMEM170B, TMX2, TRAM2, TREH, TRPM4, UBA7, UMAD1, VEZT, WDR97, ZDHHC5, ZMYND10, ZNF396, ZNF764
Column: MCO2-6-e70473-s001.xlsx-Supplementary_Data_11-Supplementary_Data_11_Overlapping_genetic_loci_and_genes_from_TWAS_results_of_COPD_and_lung_cancer_datasets_in_the_FinnGen_GWAS

Genes (75): AGTRAP, APOBEC3G, BICD2, CAMSAP2, CCDC66, CEPT1, CHRNA2, CHRNA3, CHRNA5, CHST10, CORIN, CPLX3, CRCP, CTSW, CYP2C8, DERL1, DESI1, EFEMP2, EML4, ERAP2, EVA1B, FIBP, FRAS1, GGT7, GIPR, GNPTAB, HEG1, HIPK1, IREB2, LDAF1, MAP3K7CL, MAPK8, MIS12, MNMIP1, MUS81, NDST2, NFXL1, NIPAL1, NUDT12, PDE6H, PHACTR4, PIKFYVE, PKP4, PLB1, PPIG, PRELID3A, PRKD3, PSMA4, PSMG2, RAB27A, RCN1, SCO2, SEC16B, SKIC8, SLAIN2, SLC25A1, SLC7A9, SNU13, SNX32, SPTY2D1, STAB2, SUMO2, TEC, TMEM258, TMPRSS4, TNIP3, TPM2, TPSD1, TPST1, TTBK2, WDR72, WDR97, XRN2, ZNF582, ZSCAN18
Column: MCO2-6-e70473-s001.xlsx-Supplementary_Data_12-Supplementary_Data_12_Overlapping_genetic_loci_and_genes_from_TWAS_results_of_Emphysema_and_lung_cancer_datasets_in_the_FinnGen_GWAS

Genes (42): ABRACL, CCDC127, CCDC9B, CENPK, CENPQ, CEP250, CERS4, CHCHD2, CHRNA3, CIMAP1B, DDX52, ECHDC1, ERGIC3, EVA1B, GSS, GTF2IRD2, ING5, IREB2, MAP1LC3A, MMUT, MNMIP1, ODC1, PDZK1IP1, PHACTR4, PRKCA, PSMA4, RAB11FIP4, RGS6, RNASE6, RNF138, RUFY4, SEMA4D, SPR, THAP5, TYMP, USP31, USP33, XPC, XXYLT1, ZFP28, ZNF23, ZNF582
Column: MCO2-6-e70473-s001.xlsx-Supplementary_Data_13-Supplementary_Data_13_Overlapping_genetic_loci_and_genes_from_TWAS_results_of_Chronic_bronchitis_and_lung_cancer_datasets_in_the_FinnGen_GWAS

Genes (12): AP1AR, ARPC5, ERAP1, FAM241A, GMIP, LPAR2, NHERF4, NIPSNAP1, SLC5A11, SUOX, THBS3, ZNF713
Column: MCO2-6-e70473-s001.xlsx-Supplementary_Data_14-Supplementary_Data_14_Overlapping_genetic_loci_and_genes_from_TWAS_results_of_Chronic_bronchitis_and_lung_cancer_datasets_in_the_FinnGen_GWAS

Genes (5): CHRNA2, CLP1, PSMA4, SERPING1, TMX2
Column: MCO2-6-e70473-s001.xlsx-Supplementary_Data_14-Unnamed_4

Genes (17): AMT, ARG1, ARHGEF5, CEPT1, CHRNA5, CTSW, DRAM2, EVA1B, FIBP, LARS1, MAF1, MAPK8, NDST2, PRELID3A, SNX32, TMEM170B, WDR97
Column: MCO2-6-e70473-s001.xlsx-Supplementary_Data_14-Unnamed_5

Genes (6): CENPQ, CHRNA5, EVA1B, RUFY4, SEMA4D, TYMP
Column: MCO2-6-e70473-s001.xlsx-Supplementary_Data_14-Unnamed_11

Genes (990): AAMDC, ABCA13, ABHD8, ABI3, ABTB1, ACAD9, ACOT7, ACSBG1, ACSF2, ACSL3, ACTR1A, ADAMTS8, ADCK2, ADCY3, ADD1, AFAP1, AFG3L2, AGER, AGO2, AGRP, AGTPBP1, AGTRAP, AHI1, AIF1, AK1, AK3, AK8, AKIP1, AKT3, ALKBH4, ALKBH5, AMT, ANAPC7, ANK1, ANKLE1, ANKRD18A, ANKRD33B, ANKRD50, ANPEP, AOPEP, AP2M1, AP4S1, APEH, APOBEC2, ARB2A, ARFIP1, ARG1, ARHGAP17, ARHGAP45, ARHGAP5, ARHGEF5, ARID4A, ARL17A, ARL3, ARL8B, ARPC5, ARRDC3, AS3MT, ASB14, ASCC3, ASRGL1, ATF6B, ATG4C, ATP13A4, ATP1B1, ATP23, ATP2A1, ATP6V0D1, ATP8A1, ATPSCKMT, ATRAID, ATXN1L, AURKB, B4GALT1, BAHD1, BAIAP2L1, BBS5, BCCIP, BDH2, BICD1, BLK, BOLA2B, BORCS7, BPHL, BRI3, BTAF1, BTBD2, BTG1, BUB3, C15orf40, C19orf25, C19orf53, C1orf122, C1orf52, C1orf56, C2, C2CD4D, C2orf68, C4A, C5, C8orf58, CACHD1, CACNB3, CACUL1, CACYBP, CADM2, CALCOCO1, CANX, CAPZA1, CARD14, CARNMT1, CARNS1, CAVIN2, CAVIN3, CBLL1, CCAR2, CCDC13, CCDC137, CCDC30, CCDC61, CCDC92, CCDC9B, CCNA2, CCNG1, CCNL1, CCNT2, CCR10, CCT2, CCT5, CD101, CD27, CD300LF, CD3G, CD8B, CDK5RAP1, CDK5RAP2, CDKN2D, CDON, CDT1, CEACAM19, CEACAM21, CENPV, CEP170B, CEP57L1, CEP97, CERT1, CFAP20, CFAP46, CFH, CHCHD5, CHML, CHN2, CHP1, CHPT1, CHST14, CIP2A, CIROZ, CISD2, CLCF1, CLINT1, CLNS1A, CLP1, CLPP, CNFN, CNGA1, CNOT12, CNPPD1, CNST, CNTNAP1, CNTRL, COL1A1, COL6A3, COL7A1, COLEC11, COMMD8, COMTD1, COQ5, CORIN, CORO1A, CORO7, COX15, CPAMD8, CPNE4, CR1L, CRIM1, CRPPA, CSDC2, CSNK2B, CSRP1, CST3, CTCF, CTDNEP1, CTNNB1, CTSA, CTSB, CTU1, CYC1, CYP11A1, CYP17A1, CYP21A2, CYP2D7, CYTH1, CYTH2, DAG1, DBN1, DCAKD, DCTPP1, DDX10, DDX43, DDX54, DDX60, DEF6, DENND1B, DENND6B, DHFR, DHFR2, DHRS13, DHX32, DIMT1, DLGAP5, DMXL1, DNAAF2, DNAH17, DNAH2, DNAI2, DNAJB12, DNAJC2, DNAJC4, DNM2, DNMBP, DPEP2, DPP8, DSE, DUS2, DUSP16, DVL2, DYNC1H1, E2F4, EBF4, EDC4, EDEM2, EDEM3, EEFSEC, EGR3, EID3, EIF3CL, EIF4A1, EIF4A2, ELOVL5, ENDOD1, ENO4, EP300, EPG5, ERAP1, ERBB2, ERCC6, ERGIC2, ERI1, ERLEC1, ERO1B, ERV3-1, ESRP2, ESYT1, ETFA, EXD2, EXOSC9, EXT1, F12, FAHD1, FAM111B, FAM13A, FAM177A1, FAM217B, FAM227B, FAM3B, FANCL, FARP1, FAS, FBH1, FBN1, FBXL16, FBXL4, FBXO31, FCAR, FCGRT, FCRLA, FEZ2, FGF11, FGFR1, FHDC1, FNBP1L, FOCAD, G3BP1, G3BP2, GAL3ST4, GAPT, GATC, GDAP2, GDPD3, GFAP, GFPT1, GGT5, GJB6, GK5, GLO1, GMNN, GOLGA7, GOLM1, GPAA1, GPC2, GPN2, GPR137B, GPR27, GPR68, GPR84, GPX1, GRB2, GRINA, GRK6, GRN, GSDMB, GSKIP, GSN, GSTCD, GSTO2, GTF2H1, GTF2H2, GTF2IRD2, GUCD1, H3-3A, H4C5, H4C8, HADHA, HADHB, HAL, HAUS6, HBEGF, HERPUD2, HEXA, HLA-DMA, HLA-DPA1, HLA-DRA, HLA-DRB5, HLF, HMGCR, HNRNPUL2, HOXB2, HOXB3, HOXB4, HRAS, HS2ST1, HSDL2, HYKK, ICE1, IDH1, IDH3A, IER3, IFI27L2, IFT56, IGFALS, IGSF22, IKBIP, IL12RB1, IL15, IL1R2, IL1RN, IMPG2, INIP, INPP5K, INSL3, INTS5, IPO11, IPO8, IPO9, IQCK, IRAG1, IRF1, IRF4, IRS1, ISCA2, IST1, ITGAL, ITPR1, JARID2, KALRN, KANK2, KATNIP, KBTBD7, KCNG2, KCNS1, KDM4A, KDM7A, KIAA0040, KIAA0753, KIAA1328, KIF3A, KLC1, KLF3, KLHDC1, KLHL23, KLHL33, KMT5C, KNOP1, KNSTRN, KPNB1, KRT23, KYAT3, LAMB2, LAMTOR4, LANCL2, LBH, LEAP2, LGALS12, LILRA3, LILRB2, LIN54, LIN7A, LIN9, LIPE, LMAN2, LMBR1, LNPEP, LONRF2, LOX, LOXHD1, LPAR2, LPCAT1, LRGUK, LRP3, LRRC1, LRRC25, LRRC45, LRSAM1, LSM14B, LSM4, LURAP1L, LYPD6B, LYPLA1, MACROH2A2, MAD1L1, MADD, MAF1, MAGI2, MAGI3, MAN1A1, MAN2A1, MAN2B1, MANBA, MAP1LC3B, MAP2K1, MAP3K10, MAP3K6, MAP4K4, MAPK3, MAPK8, MAPKBP1, MATCAP2, MBD1, MBOAT7, MCCC1, MCM6, MCM8, MCMBP, MCPH1, MCRIP2, MDFIC, MDM4, MED23, MED24, MED27, MED29, MEFV, MEI1, MERTK, MEST, METAP1D, METTL25B, METTL26, MFHAS1, MIEF2, MIER1, MIF4GD, MIOS, MLLT1, MMP8, MND1, MNMIP1, MORC3, MORN1, MPL, MPPED2, MRI1, MROH6, MRPL45, MRPS11, MRPS24, MRPS7, MRPS9, MSRA, MTF1, MYH7B, MYL6, MYO1C, MYO6, MYSM1, MYT1L, NAA35, NABP1, NAGS, NAPSA, NAV1, NBPF4, NCAM1, NCOR1, NDST2, NDUFA11, NDUFA13, NEB, NEDD4, NELFA, NEMP2, NFXL1, NHLRC4, NIPAL1, NLRC4, NME3, NOB1, NOC3L, NOP2, NOXRED1, NPAT, NPIPB3, NPIPB7, NRBF2, NRM, NSA2, NSF, NSMAF, NSMCE1, NSUN3, NSUN7, NTAN1, NTHL1, NUBP2, NUDT22, NUP107, NUP37, OBI1, OGFOD1, OPN3, OR52K2, ORAI2, ORMDL3, OTUD4, OVCH1, OXER1, P2RY1, P4HA2, PAFAH1B3, PANX1, PARN, PARP10, PARP2, PARP6, PARP8, PAX6, PBX2, PCNP, PDE12, PDE4D, PDLIM2, PDLIM7, PDPK1, PDZK1IP1, PEF1, PERP, PEX11A, PEX16, PFKM, PGAP2, PGGT1B, PGPEP1, PHACTR4, PHB1, PHF19, PHF2, PHF21A, PHF23, PHF5A, PHRF1, PHTF1, PI4K2B, PIAS4, PIDD1, PIGK, PIGL, PIK3CD, PILRA, PIP4P2, PITPNM3, PLA2G6, PLAAT4, PLAC8L1, PLAC9, PLB1, PLCB3, PLCD1, PLD6, PLEKHA3, PLEKHH2, PLEKHH3, PLIN1, PLVAP, PLXNB2, PLXNC1, PNPLA2, POC1A, PODXL2, POFUT4, POLE2, POLE4, POLR1C, POM121C, POMT2, POP5, POR, PPFIA1, PPM1F, PPM1L, PPOX, PPP1R13B, PPP1R1B, PPP1R3D, PPP2R5C, PRAG1, PRC1, PRDX5, PRKCB, PRKD2, PRKRIP1, PRMT6, PRSS22, PSMB10, PSMB8, PSMB9, PSTPIP2, PTCH1, PTGDR, PTGFR, PTGFRN, PTPN18, PTPN2, PTPN4, PUS1, PXDC1, PXN, PXYLP1, QSOX2, RAB11FIP2, RAB25, RAB32, RAB7A, RABGAP1L, RAD9B, RANBP10, RANBP17, RANBP2, RANGAP1, RAP1GAP, RASGEF1B, RASSF1, RBBP5, RBM23, RBM45, RBM47, RCC1L, RCN2, RDH14, REEP6, RELL2, RERE, RFX8, RGCC, RGPD1, RGS14, RHBDD2, RHBDL1, RHD, RHNO1, RIBC2, RING1, RINT1, RLIG1, RMI2, RNF130, RNF149, RNF19A, RNF19B, RNF217, RNF32, RNF39, RPA1, RPL13A, RPL27A, RPL3, RPLP0, RPLP2, RPS10, RPS9, RRN3, RSAD1, RSF1, RSRP1, RSU1, RTL10, RTN1, RUNDC3B, S100A12, S100A8, S100A9, SAMD15, SAMD8, SAR1B, SASH1, SCAF11, SCARA5, SDK1, SDS, SELENOF, SELENOI, SEMA3C, SENP7, SERF1A, SERINC1, SERPINB9, SERPING1, SESN1, SFR1, SFTPB, SGF29, SH2B1, SH3BP5, SH3PXD2A, SHARPIN, SHTN1, SIKE1, SLAMF1, SLC20A2, SLC22A4, SLC22A5, SLC23A3, SLC25A28, SLC26A5, SLC27A4, SLC2A4, SLC2A4RG, SLC30A9, SLC35C1, SLC35G2, SLC37A2, SLC44A3, SLC45A1, SLC66A2, SLC75A1, SLC7A10, SLC9B2, SMAD1, SMAD3, SMARCA4, SMC1B, SMC4, SMC5, SMCR8, SMIM19, SMO, SNX2, SOBP, SOCS1, SOX7, SPATC1, SPEN, SPHK1, SPNS1, SPRY2, SPRYD7, SPTBN5, SPTLC1, SQOR, SRSF9, SSH3, SSR1, ST13, ST6GALNAC3, ST6GALNAC6, STARD3NL, STAT3, STAT5A, STAT5B, STK39, STN1, STPG1, STRN3, STX10, STX2, STX4, STYK1, SUGP1, SULT1A2, SUMF1, SUSD2, SUSD3, SV2A, SWAP70, SYCP3, SYDE2, SYMPK, SYN2, SYNE1, SYNE3, SYNGR3, SYNM, SYT17, TAF4, TANK, TAP1, TASOR2, TASP1, TBC1D10B, TBC1D2, TCEA2, TCF20, TCL1A, TCP11L2, TCTA, TEF, TET2, TEX10, TEX264, TIE1, TIGD5, TIGIT, TIMM22, TIMP3, TMCC2, TMED8, TMEM107, TMEM120A, TMEM165, TMEM170B, TMEM218, TMEM273, TMEM50A, TMEM81, TMEM86A, TMX1, TMX2, TNFAIP3, TNFRSF10B, TNFRSF10C, TNRC6B, TOB2, TOP3A, TOP3B, TOPORS, TP73, TPPP3, TPRA1, TRAF2, TRAPPC10, TRAPPC3L, TRIB1, TRIB2, TRIM32, TRIO, TRIOBP, TRMT10B, TRMT10C, TRPC1, TRPC3, TRPM7, TRPT1, TSC1, TSEN34, TSPAN3, TSSK6, TTC13, TTC17, TTC7B, TTLL11, TTYH2, TUBB2A, TUBB2B, TUBD1, TUBGCP2, TUFM, TULP4, TUSC2, TWSG1, TXNDC17, TXNL4A, TXNL4B, TXNRD1, TYSND1, U2AF1, U2SURP, UBA7, UBE2M, UBLCP1, UBN1, UBR5, UCKL1, UFSP1, UNC5A, UQCC3, USO1, USP34, USP48, UTP15, UTP4, VAMP4, VAMP5, VCPIP1, VEGFA, VEGFB, VEZT, VIPAS39, VN1R1, VPS29, VPS37C, VWA7, WASF1, WDR24, WDR25, WDR4, WDR88, WDR91, WDR97, WWP2, XPNPEP3, YIF1B, YIPF2, YJEFN3, YTHDF2, ZBTB4, ZBTB44, ZBTB48, ZC3H12A, ZC3HAV1, ZDHHC1, ZDHHC18, ZDHHC4, ZDHHC5, ZDHHC7, ZFHX3, ZFP36L2, ZGLP1, ZMYM5, ZMYND10, ZNF101, ZNF202, ZNF22, ZNF23, ZNF236, ZNF257, ZNF26, ZNF280D, ZNF346, ZNF419, ZNF442, ZNF468, ZNF490, ZNF511, ZNF518A, ZNF552, ZNF566, ZNF567, ZNF581, ZNF646, ZNF700, ZNF737, ZNF740, ZNF76, ZNF768, ZNF771, ZNF776, ZNF799, ZNF829, ZRANB1, ZSCAN32, ZUP1
Column: MCO2-6-e70473-s001.xlsx-Supplementary_Data_15-Unnamed_10

Genes (863): AARSD1, AATF, ABCA10, ABCA6, ABCC5, ABHD13, ABHD6, ABHD8, ABO, ABRAXAS1, ABT1, ABTB2, ACBD3, ACD, ACKR3, ACOT2, ACOT4, ACVR2A, ADAMTS2, ADAMTS8, ADD1, ADGRG1, ADK, ADPGK, ADRB2, AFF4, AIMP2, AIRIM, ALDH18A1, ALPK1, AMT, ANAPC16, ANKLE2, ANKRD17, ANKRD26, ANKRD34B, ANKRD44, ANXA3, AP3M1, AQP11, ARC, ARF1, ARFGEF2, ARHGAP11A, ARHGAP23, ARID3B, ARL4C, ARL6IP5, ARL8A, ARPC1A, ARPC5, ASAP1, ASCC2, ASNSD1, ASXL1, ATF6, ATF7IP, ATG12, ATG4D, ATG9A, ATP8B2, ATRIP, AXIN1, B3GAT1, B3GNT5, B4GALT3, BAG5, BAK1, BAZ1B, BBS9, BCL2L1, BCL2L13, BCL7B, BEST1, BIK, BIRC7, BLTP3B, BMPR2, BNIPL, BOK, BRAT1, BRCA1, BTAF1, BTN3A3, BYSL, C14orf93, C1QTNF4, C20orf203, C22orf15, C3orf62, C5, C5orf22, CAAP1, CAPZA2, CARD9, CAT, CATIP, CBLL1, CBY1, CC2D2A, CCDC117, CCDC17, CCDC200, CCDC81, CCDC86, CCDC91, CCNA2, CCR1, CCR5, CCT4, CD177, CD28, CD40, CDC42SE1, CDCA8, CDH2, CDK14, CDK15, CDK4, CDK5RAP2, CDKL1, CEP57, CEP57L1, CEP78, CEP89, CERK, CES1, CFAP100, CFAP57, CHMP2A, CHMP7, CHPF2, CHST15, CHSY1, CIB3, CKM, CLDN4, CLEC2D, CLP1, CLU, CMAS, CNIH1, CNKSR3, CNOT1, CNOT9, COA4, COA6, COG6, COG7, COL19A1, COMMD10, COMMD7, COPA, COPS7A, CORO6, COX6B1, CPQ, CRYM, CRYZL1, CSE1L, CSF1R, CSF3R, CSNK1E, CSRNP2, CTBS, CTNND1, CTPS1, CTSW, CXCL16, CXCR6, CYB5R5, CYGB, CYP2S1, CYP4V2, CYSTM1, DAGLA, DAZAP2, DCAF12, DCAF4, DCAF8, DCTN5, DDX59, DEPP1, DFFA, DHDDS, DHRS1, DHRS4L2, DHRS7, DISC1, DISP2, DMKN, DMTN, DMXL1, DNAAF5, DNAH11, DNAJB12, DNAJB13, DOCK10, DRC12, DRD4, DST, DUSP5, DVL3, DYM, DYNLT5, EARS2, EBPL, ECE1, ECH1, EEPD1, EFCAB5, EFCAB8, EFEMP2, EHBP1, EHHADH, EIF1B, EIF2B5, EIF3C, EIF3CL, EIF3M, EIF4A1, EIF4H, ELF3, ELMOD3, ENO3, ERBB3, ERCC1, ERCC2, EREG, ERV3-1, ETV6, EXTL2, EXTL3, EYA2, F13A1, FADS3, FAIM2, FAM13A, FAM151B, FAM204A, FAM20C, FAM241A, FAM3D, FAM76B, FBL, FBXL18, FBXO15, FBXW2, FCGRT, FDPS, FECH, FEZ2, FGD2, FGD3, FGF11, FGFRL1, FIBP, FICD, FKBP4, FLT1, FNDC8, FOXRED2, FRG1, FRMD4A, FSTL3, FUT8, FYTTD1, G0S2, GALK2, GALNT12, GATAD2A, GBA1, GDF11, GDPGP1, GEM, GEMIN2, GGA2, GIGYF1, GLOD4, GMEB2, GMFB, GMFG, GNB4, GNL1, GPATCH1, GPR68, GPR84, GRAMD1B, GRAMD4, GRAP2, GRK4, GRK7, GSTK1, GTF2H3, GTPBP3, GTSF1, GZMM, H1-7, HAPLN3, HAUS6, HBM, HBQ1, HDAC4, HECTD4, HERPUD2, HEXB, HEY1, HHIPL1, HINFP, HIP1, HIVEP2, HLA-DQB1, HLA-DQB2, HLA-E, HM13, HMGN4, HNRNPH1, HOXA10, HOXB7, HROB, HS3ST1, HSD17B11, HSDL1, HSPA1L, HSPA8, HSPG2, HTR3B, HTRA3, HYKK, IBA57, ICAM5, ICOS, IFNL1, IFTAP, IKZF2, IL18, IL1B, IMPG2, INCENP, INIP, INTS12, IPO13, IQCE, IRF4, ISOC1, ITGAL, ITGB2, ITPRIPL2, JSRP1, KAT6A, KAT8, KCNC3, KCNMB4, KDELR2, KHDC1, KIDINS220, KIR2DL3, KLC1, KLC3, KLHL27, KLKB1, KLRB1, KPNA2, KRT77, KRTCAP2, L3MBTL1, L3MBTL2, LAG3, LAIR1, LARGE2, LCMT2, LDHC, LFNG, LGMN, LGR4, LIMD2, LIN7C, LIPH, LITAF, LLGL1, LMF1, LMNB1, LPAR2, LPP, LRBA, LRRC37A2, LRRC47, LRRC58, LSM14A, LURAP1L, LYSMD1, MAG, MAGI3, MALT1, MANBAL, MAP1A, MAP2K1, MAP2K4, MAP3K13, MAP3K20, MAP3K6, MAPK7, MAPK8, MAPKAP1, MAPRE1, MARK4, MAST2, MBD5, MBOAT2, MBTPS1, MCM3AP, MCMBP, MDH1, MDM4, MED11, MED20, MED22, MED25, MED27, MEGF9, MESD, METTL27, METTL4, MFSD1, MGME1, MICU3, MINDY1, MINK1, MMP24, MMP24OS, MMUT, MNMIP1, MOSPD3, MOV10L1, MPHOSPH6, MPZL2, MPZL3, MRFAP1, MRPL42, MRPL54, MRPL55, MRPS18C, MSH5, MSL2, MTERF3, MTHFD1, MTMR2, MTMR3, MTMR6, MTOR, MYH11, MYL12A, MYL12B, MYO18A, MYO1H, MZF1, N4BP2, NAF1, NANP, NAPSA, NARS1, NASP, NBN, NBPF1, NBR1, NCF2, NCOA3, NCSTN, NDST1, NDUFA3, NDUFS2, NDUFS4, NDUFS8, NECAB2, NEFH, NEK1, NEK6, NFATC1, NFIB, NFKBIA, NHERF4, NHLH1, NICN1, NIPSNAP1, NLE1, NLRC4, NMB, NOL4L, NOTCH1, NPIPB7, NQO1, NRF1, NRXN1, NSL1, NSMCE4A, NT5DC4, NTN5, NTNG1, NUAK1, NUBP1, NUCKS1, NUDC, NUMA1, NUP107, NUP133, NUP37, OBSCN, ORC4, OSBPL1A, OSBPL3, OSGIN1, OXNAD1, P4HA2, PAFAH1B2, PAFAH2, PALB2, PALLD, PATL2, PAX8, PBX3, PCBP4, PCCB, PCDH9, PCGF3, PCOLCE, PCP2, PDZK1IP1, PEAK3, PEG10, PEX14, PGD, PGM2L1, PHF19, PHKG1, PHLPP2, PIBF1, PILRB, PIP4K2C, PIP4P2, PITPNA, PKD2L1, PLA2G4C, PLIN4, PLIN5, PLK1, PML, POLI, POLR1B, POLR1G, POLR1H, POLRMT, POU6F1, PPIL2, PPIL6, PPME1, PPOX, PPP1R9A, PPP6C, PRICKLE4, PRKG1, PRKG2, PRNP, PRORP, PRPF18, PRPF31, PRR16, PSENEN, PSMA6, PSMC6, PSMD12, PSMD5, PSTPIP1, PTCH1, PTPN22, PTPRA, PTPRN2, QRSL1, RAB25, RAB5A, RAD51C, RAD51D, RANGAP1, RAPGEF6, RAPH1, RAPSN, RASA3, RASD1, RBCK1, RBM23, RBM33, RC3H2, RDH10, REC8, RETSAT, RGS18, RHEBL1, RHPN2, RINL, RNASE2, RNASE3, RNASET2, RNF112, RNF123, RNF125, RNF144B, RNF187, RNF31, RNF38, RNF4, RNPEP, RPL14, RPP25L, RPS6KA1, RPS6KA2, RPS6KA4, RTN4, RUNDC1, RUNX1, RYBP, S100A1, S100A13, S100A6, S100P, S1PR3, S1PR5, SACK1G, SAP18, SCAF11, SCAMP1, SCARB1, SCD5, SCN2B, SCO2, SDF4, SDHAF4, SDR39U1, SEC22A, SECISBP2L, SELENOS, SEMA6C, SENP7, SERINC1, SERPING1, SESN1, SETD1A, SETD6, SFMBT2, SGSH, SH2D4A, SH3GLB2, SHLD2, SIK3, SIMC1, SIPA1L2, SIRT5, SLA, SLC14A1, SLC20A1, SLC22A4, SLC22A5, SLC25A11, SLC25A34, SLC27A5, SLC30A6, SLC35E3, SLC35G3, SLC46A2, SLC4A7, SLC5A11, SLC60A1, SLC67A2, SLC75A1, SLFN12L, SLX4, SMARCA4, SMARCD3, SMG7, SNORC, SNX18, SNX5, SOBP, SORBS1, SPAG7, SPAG9, SPDL1, SPG11, SPRY2, SPTB, SPTLC1, SPTSSA, SRRD, SS18, SSNA1, SSR1, STAG3, STAT5B, STING1, STK36, STMN1, STOML1, STT3A, STX4, STXBP2, SUMO3, SUOX, SYNC, SYNM, SYT11, SYTL1, TAF10, TAF1C, TARS3, TATDN2, TATDN3, TBC1D4, TBC1D5, TBK1, TBP, TCF7L1, TCTA, TEK, TEX10, TFF3, TFR2, TGFA, THAP4, THAP6, THAP9, TIGD6, TM4SF19, TM9SF2, TM9SF4, TMEM106A, TMEM106C, TMEM165, TMEM186, TMEM225B, TMEM268, TMEM62, TMEM68, TMEM80, TMEM86A, TMX2, TNFRSF17, TNXB, TP53BP1, TP53I11, TRAM1, TRAP1, TRAPPC14, TRARG1, TRIM11, TRIM14, TRIM28, TRIM46, TRIP6, TRIQK, TRPC1, TRPC6, TSG101, TSPAN31, TSPAN4, TST, TTBK2, TTC24, TTC7B, TTYH3, TUBB4A, TUBB6, TUBGCP2, TYMP, U2SURP, UBA6, UBA7, UBALD2, UBE2L3, UBE2M, UBFD1, UBR1, UBR7, UBXN11, UBXN7, UBXN8, UCP2, UCP3, UNC45B, UNC93B1, UQCC1, URB1, USF1, USP3, USP4, USP48, UTP23, UVRAG, VAT1, VCP, VDR, VIRMA, VPS33B, VPS53, VRK1, WDFY3, WDR81, WEE1, WRAP53, WWC1, WWC2, XKR9, XPC, XRN2, YDJC, YIPF4, YPEL2, YPEL4, YWHAE, YY1AP1, ZBTB35, ZBTB4, ZC3H15, ZC3H8, ZDHHC5, ZFP36L2, ZFYVE16, ZKSCAN1, ZMAT5, ZMYM1, ZMYND15, ZMYND19, ZNF10, ZNF101, ZNF107, ZNF132, ZNF134, ZNF138, ZNF140, ZNF169, ZNF17, ZNF224, ZNF324B, ZNF341, ZNF496, ZNF497, ZNF507, ZNF511, ZNF548, ZNF577, ZNF587B, ZNF619, ZNF646, ZNF649, ZNF655, ZNF660, ZNF776, ZNF814, ZNF83, ZNF837, ZNF85, ZNFX1, ZNRF3, ZSCAN2, ZSCAN22, ZUP1
Column: MCO2-6-e70473-s001.xlsx-Supplementary_Data_15-Unnamed_19

Genes (783): AARS1, AATF, ABHD16A, ABHD16B, ABHD6, ABITRAM, ABL2, ABRAXAS1, ACADSB, ACOT4, ACP1, ACSL6, ADAM9, ADAMTS8, ADCY9, ADHFE1, ADK, AFF4, AGMO, AHRR, AIMP1, AIMP2, AKAP8, AKIRIN1, AKR7A2, AKT3, ALPK1, ALS2CL, AMPH, AMT, ANGEL1, ANK3, ANKRD10, ANKRD26, ANKRD42, ANKRD61, ANKS1A, ANXA4, AP1AR, AP3B2, APLP2, APMAP, APOD, APOM, ARID3B, ARIH2, ARPC5, ASCC2, ASF1A, ASGR1, ASNSD1, ASPSCR1, ASRGL1, ATG12, ATG4D, ATP13A3, ATP2A1, ATP6V1E2, ATP8B2, ATPSCKMT, AVEN, B3GALT2, B3GNT5, BACC1, BCL2L1, BCL2L13, BDH1, BIRC5, BIRC7, BLM, BNIP3L, BNIPL, BRAT1, BSG, BTAF1, C3orf62, C4A, C4B, C6orf62, C9orf78, CAAP1, CABYR, CALCRL, CAND2, CAPNS2, CAPZA2, CARM1, CATIP, CBS, CBX7, CCDC106, CCDC117, CCDC124, CCDC17, CCDC91, CCHCR1, CCNA2, CCNDBP1, CCNE1, CCNK, CCNL1, CCR5, CCT5, CD151, CD1A, CD226, CD302, CD70, CDAN1, CDC42SE1, CDCA7, CDH2, CDK5RAP2, CDKL1, CELF2, CELSR2, CEP170, CEP57, CEP95, CFAP276, CFAP418, CFDP1, CHAMP1, CHCHD3, CHD4, CHEK1, CHKB, CHMP2A, CHPF2, CHRFAM7A, CHST11, CHSY1, CIMAP1A, CISD2, CLCN3, CLEC2L, CLIC5, CLIP1, CLP1, CLPTM1L, CNKSR3, CNOT1, CNOT6, COASY, COG7, COL19A1, COMMD1, COPA, COPS7A, COQ8B, COQ9, CORO1C, CPPED1, CPQ, CRIPT, CRISP2, CRISP3, CRPPA, CRYM, CRYZL1, CSE1L, CTBP1, CTNNA1, CTNND1, CTSG, CTSO, CUL4A, CXCR4, CYP21A2, CYP2D7, CYP46A1, CYP4V2, CYSTM1, DALRD3, DAZAP2, DCAF4, DCAF8, DCAKD, DDT, DDTL, DDX5, DDX54, DELE1, DENND10, DHX15, DIS3L2, DISP2, DLEU7, DNAH1, DNAI2, DOK6, DPF3, DPP9, DPY19L1, DTNBP1, DTX2, DTX3L, DUS4L, DUSP1, DUSP3, DYNLT5, EAF2, EARS2, EBNA1BP2, ECI2, ECRG4, EDEM2, EDN3, EFEMP2, EIF2B5, EIF3CL, EIF4G3, ELP1, ELP3, ENTREP3, EPDR1, ERAP1, ERCC1, ERCC6L2, EREG, ERV3-1, ERVH48-1, ESR2, EVI5, F13A1, F2R, FAAH, FABP5, FAM120B, FAM13A, FAM221A, FAM241A, FAM3D, FAM53C, FAM76B, FANCC, FASTKD3, FBF1, FBL, FBXO15, FBXO40, FBXW2, FCN1, FCRL5, FDPS, FECH, FHL2, FHOD1, FKBP4, FKBP9, FLCN, FLOT1, FLT1, FLT4, FOLR3, FOXJ1, FOXK2, FOXN2, FRG1, FRMD4A, FSCN2, FYTTD1, FZD1, GALNT12, GALNT6, GAREM2, GAS1, GBA1, GBP1, GBP3, GDF11, GEM, GEMIN2, GFPT1, GFPT2, GGA2, GIMAP8, GLIS3, GLT1D1, GMFB, GNAQ, GNRH1, GOLGA6L9, GOLGA8R, GPANK1, GPI, GPN2, GPR155, GPR84, GRAP2, GRINA, GRPEL2, GSTT1, GTF2H4, GTSF1L, GZMB, GZMH, H1-7, H4C12, H4C5, H4C8, HAUS8, HBEGF, HCN3, HDDC3, HEATR6, HELZ2, HEXB, HIVEP2, HLA-DRA, HM13, HMCES, HNRNPA0, HS3ST1, HSD17B1, HSD17B11, HSPA5, HSPBP1, HTR3A, HYKK, IFNL1, IL12RB2, IL18, IL18RAP, IL27, IL34, IL4R, INCENP, ING4, INO80, INPP1, INSC, INTS14, INTS8, IPO8, IQCE, ISOC1, ISY1, ITGAL, JADE2, JMJD6, KBTBD3, KCTD15, KDM8, KIZ, KLHL27, KLKB1, KLRG1, KPNA3, KRTCAP2, LAG3, LCMT2, LEP, LFNG, LGALS9B, LIPM, LMF1, LPAR2, LPAR5, LPP, LRFN1, LRR1, LRRC45, LSM10, LSM11, LSP1, LTBP4, LTBR, LUZP1, LYSMD1, LYZ, LZTR1, MALSU1, MALT1, MANBA, MANBAL, MAP1A, MAP2K4, MAP3K1, MAP3K20, MAP7, MAPDA, MAPK8IP2, MAPKAP1, MARCHF1, MAST2, MCCC1, MCTP2, MCUB, MDM2, MED27, MEGF9, METTL17, METTL4, MFAP1, MGAT2, MGAT3, MIER2, MIS12, MMP24, MMP24OS, MMRN2, MOSPD3, MPZL2, MPZL3, MRPL2, MRPL23, MRPL43, MRPL54, MRPS18C, MRPS21, MSH5, MTARC1, MTF2, MTMR2, MYBL1, MYL12B, MYO1H, MYO5A, MZF1, N4BP2, NAE1, NAF1, NAGA, NANP, NAT9, NCALD, NCF2, NCSTN, NDRG1, NDST1, NDUFAF3, NDUFV3, NECTIN3, NEK1, NEMP2, NFKBIA, NFU1, NHERF4, NHLH1, NIBAN2, NID2, NINJ2, NIPSNAP1, NKAPL, NLE1, NLGN2, NLRC4, NLRP3, NME7, NMT1, NOG, NOP2, NOS1AP, NOTCH1, NPIPB7, NR1D2, NR1I2, NRF1, NSUN2, NSUN4, NT5C, NT5M, NUMA1, NUP107, NUP37, NUP42, ODAPH, OLFM1, OR7D2, ORC4, OSBPL10, OSBPL1A, OXA1L, P4HA2, P4HTM, PAGR1, PALLD, PARP10, PARP15, PASK, PATL2, PBX2, PCOLCE, PDE6H, PDGFD, PDSS2, PDXK, PEAK3, PEBP1, PEG10, PEX39, PFDN1, PGAP4, PHETA2, PHF14, PHF19, PI3, PICALM, PIGF, PIM1, PKD2L1, PLCB1, PLEC, PLEKHG4, PLGLB1, PLGLB2, PLK3, PLPP2, PLPP7, PMF1, PMS1, POC1A, POFUT3, POLG2, PPIL1, PPOX, PPP1R9A, PRC1, PRDM5, PRKG1, PRKRA, PRORP, PROSER1, PRR11, PRR16, PRR33, PRRT1, PRSS16, PRSS51, PSMC3IP, PSPH, PTBP3, PTGFR, PTGIR, PTPN22, PTPRG, PVR, QRICH1, RAB38, RAB3IP, RAD1, RAD54L, RAP1GAP, RAPGEF6, RAPH1, RASAL1, RBCK1, RBM45, RCN1, RDH10, RGL1, RGMB, RIPOR1, RMDN1, RMI2, RNASET2, RND1, RNF123, RNF138, RNF39, ROCK1, RPAP2, RPGRIP1, RPL14, RPL22, RPL36AL, RPL37A, RPLP1, RPP30, RPS29, RPS6KA2, RRP15, RSPH10B, RUMY2, RXYLT1, S100A1, S100A6, SAMHD1, SAXO2, SCD5, SCGB3A1, SCIMP, SCN2B, SCOC, SDCCAG8, SDK2, SEC13, SEC14L3, SELENBP1, SELP, SEMA3A, SEMA4A, SEMA4G, SEMA6C, SEMG1, SEPHS2, SERINC1, SERPING1, SESN1, SETD3, SF3A1, SFN, SGIP1, SGSH, SH2B1, SH2D2A, SHFL, SHLD2, SIL1, SIMC1, SIPA1L2, SLA, SLC12A7, SLC13A4, SLC14A1, SLC15A2, SLC22A4, SLC25A27, SLC27A1, SLC29A1, SLC30A9, SLC35B2, SLC35E3, SLC35G3, SLC41A1, SLC44A2, SLC5A11, SLC66A1, SLC7A7, SLFN12L, SLFNL1, SMAD1, SMAD5, SMARCAD1, SMDT1, SNRPB2, SNX10, SOCS1, SOCS2, SORBS1, SORT1, SP110, SPATA18, SPATC1, SPC24, SPEN, SPON1, SPRY2, SPTA1, SPTLC1, SRGAP2C, SSC4D, STAT5A, STAT6, STK4, STMP1, STRBP, STYXL1, SULT1A2, SULT1B1, SUMF1, SUMO2, SUMO3, SUOX, SUSD6, SYDE1, SYNE2, SYNGR2, TAL1, TAOK3, TBC1D4, TBCK, TBP, TCTA, TDRD12, TEX9, TFR2, THAP9, THNSL1, TIPE1, TIPE2, TLDC2, TMED7, TMEM106C, TMEM131L, TMEM150A, TMEM165, TMEM177, TMEM216, TMEM45B, TMX2, TNFSF13B, TNIP2, TOR1A, TOR1B, TP53BP1, TP53I11, TRADD, TRAFD1, TRAP1, TRIM10, TRIM28, TRIM35, TRIM38, TRPC6, TSPAN18, TSPAN4, TTBK2, TTC27, TTYH2, TTYH3, TUBD1, TUFM, TUT4, UBA7, UBE2M, UBE2O, UBE3B, UBFD1, UBR1, UBR7, UBXN8, UNC45B, UQCC2, USP22, USP33, USP37, USP4, USP48, UTP11, VAMP4, VIL1, VN1R1, VPS13A, VPS29, VPS33B, VSIG10, VXN, WDR6, WDR83OS, WEE1, WRAP53, WWC1, WWP1, YEATS4, YIPF4, YME1L1, YPEL1, YPEL4, YWHAE, ZC3H15, ZC3H18, ZC3H8, ZCCHC9, ZDHHC4, ZDHHC5, ZFYVE9, ZKSCAN8, ZMAT5, ZNF140, ZNF165, ZNF17, ZNF23, ZNF273, ZNF324, ZNF341, ZNF384, ZNF416, ZNF433, ZNF507, ZNF547, ZNF548, ZNF619, ZNF622, ZNF624, ZNF653, ZNF677, ZNF697, ZNF827, ZNF888, ZNFX1, ZSCAN16
Column: MCO2-6-e70473-s001.xlsx-Supplementary_Data_15-Unnamed_28

Paper: PMC12685611 (part 1 of 3)
